Paper: PMC8072222
Gene lists read by software from the paper's tables and supplementary files (Rummagene). Names were converted to human gene symbols, whatever the organism studied; row order is not kept.

Column: fcvm-08-632392.nxml--Gene_protein_interactions
Caption: miR-376a-3p silencing in the suppression of proliferation of HUVECs through modulating NRIP1 expression (22). **Table 1**  CAD-related miRNAs whose function has been assessed in endothelial cellsTHBS1VEGFPIK3C2αSmad3PDCD4VEGFAKRT1MAPK8γ-cateninTAB2, NEMONRIP1CCL2IL1R2–
Genes (8): KRT1 CCL2 NRIP1 PDCD4 IL1R2 MAPK8 VEGFA THBS1
